Paper: PMC6156717
Source: Rummagene, which extracts columns of genes from supplementary tables. Genes are given as human symbols even where the study used another organism, and not in the table's order.

Column: mmc1.xlsx-Sheet1-Supplementary_information_Table_S1_List_of_quantitative_RT-PCR_primers_and_probes_for_human_genes
Caption: RNA was quantified by SYBR Green (Takara Bio, Otsu, Japan) with primers listed in **Table S1**  Table S1List of quantitative RT-PCR primers and probes for human genes
Genes (27): NANOG, AFP, HHEX, CYP3A7, SOX2, G6PC1, FOXA2, CYP2C19, SNAI2, GPC5, CYP3A4, CDX2, SOX17, CEBPA, PPARA, RBP4, ALB, HNF4A, CYP2C9, TWIST1, RSAD2, ISG15, HNF1B, SLC10A1, TDO2, GATA6, MX2
